Gene lists read by software from the paper's tables and supplementary files (Rummagene). Names were converted to human gene symbols, whatever the organism studied; row order is not kept.

Genes (7): TRB TRA IGK TRG IGL IGH TRD
Column: jvi.00181-25.nxml-TABLE_2-Class

Genes (1053): ALDOA HNRNPAB CD177 FUS RHOA SEPHS2 RASA2 S100A12 GLIPR1 SNX10 AUP1 RPS15A GNAI2 RPL13 CHST11 FYB1 PSMB2 LMO4 TAF10 CALM2 USP15 NCR3 IL16 RPS13 RACK1 IL2RG PTN SNX2 MPZL1 NUCB2 DEGS1 CD72 TOMM5 TOMM20 FABP5 CD79B RBM8A RAD21 HPCAL1 YPEL3 TMSB10 ERGIC3 ST6GAL1 CLDN5 RPS17 UCP2 ROMO1 RABAC1 CD164 CDV3 GPCPD1 PSMB3 SPC24 TCF12 EIF3D CAP1 IL32 ATP5F1B EIF3F RBM39 CSF2RB TMBIM6 GPX4 ACOD1 HNRNPK THY1 HMGB2 RPL19 TXNL1 LRMDA CHRAC1 PLD4 CDK4 OXCT1 TMED2 IRF1 UXS1 MICOS13 PPIA BPI TMPO RPLP2 SRP14 SERPINB1 CTCF AHNAK PRELID1 SAMSN1 SPCS3 CAPG EIF4E3 PSMA6 SH3KBP1 SRSF2 EIF3M PSMB1 RPS9 SNRPB RFC2 PVRIG ALDH2 CORO1A KCTD12 ABI1 INPP5D TAGLN2 SORL1 RPL5 PRKCE PPA1 RPS15 CTSZ CMTM7 SLCO4C1 PEBP1 NAMPT MDH2 RPS5 PLEKHA2 ARHGAP15 ZDHHC14 SUMO2 CHCHD2 ATP5PO PGAM1 MICOS10 IL7R AP2S1 EEF1A1 DCK CDK2AP2 GPI RPL4 SYNE1 BIRC5 ARPC1B PDXK KDM4C SIRT7 SMCHD1 RBM47 RPL7 NDUFA13 NPM1 PYGM SMARCA5 UVRAG TOP2A ATP5MC3 TSC22D3 ACTB HRAS ARHGDIB NOL7 RPS4X TXNDC17 BACH2 MARCKS ARHGAP17 LIMD2 ARPC5L CCND3 UTRN S100A6 HMGA1 NHERF1 FYN PFN1 ACAA2 H1-5 THEMIS ENO1 SLC16A7 RPS18 MAGOH IDH2 NIBAN3 SMIM5 AURKB PDCD4 SEPTIN1 ARHGDIA JAK1 ERG EEF1G TXNDC5 F5 KCNQ5 RPL3 CELF2 CBX5 AUTS2 SNRPD2 SPTBN1 SELENOS SMDT1 AQP3 CDK6 JPT1 NFE2 ITSN2 RPL10 RPN2 RPL18A RAN IFI30 KRTCAP2 NADK FCRLA STING1 CDKN1A ELMO1 SH2D3C IL2RB NUCLEOLIN HMGN2 P4HB CXCL14 CENPF SEC11C ATP5MJ PRDX4 SMC3 PAXX DIAPH2 RPLP0 EPCAM EIF5A SIVA1 MSRB1 SEM1 CKS1B MFGE8 ITM2B GMFG ERBB4 RAC1 HSP90B1 RNPS1 NDUFA1 RALGPS2 SEPTIN6 SEPTIN7 RPS29 MTDH RESF1 CLTB EIF3G FXYD5 CHIT1 ATP6V0E1 LAMTOR2 SPINT2 GLT1D1 S100A10 ARID4B SMC6 ARID1B RPL28 EIF4A3 ATP5PF MIF LTB RAPGEF5 MPEG1 SH3BGRL3 LCK SCAMP3 CTSC DDRGK1 DERL3 TPT1 OST4 RPL26 SP100 CFLAR VAMP8 KHDRBS3 LSP1 PCBP1 PSAT1 IER3IP1 GAMT RPL37A SULF2 PILRA CDIP1 RPS2 GADD45A SIRPA SF3B2 YBX3 CD44 ITGB7 EEF1B2 LMNB1 RNF213 OGFRL1 SNRPG NPM3 AHCY TRIM22 PSME1 EHD1 PKM DTYMK TESC PTMA RPS6KA5 ATP5PB MYL6 CFL1 ACSS1 TIMP1 ITGB2 CD74 CENPX CHMP4B CD3G JUN RAC2 CDC42 HMGN1 ZNF706 FAM107B OSTF1 SERF2 RAP1B ACTG1 ACP5 PPP1R18 RPL18 MVB12B TMEM131L TUBB4B ATP6V0B SYK PPP1CC NCF1 DUSP26 HSBP1 ADAM8 RPL27 PECAM1 CHI3L1 NDUFA3 RPL10A ARL6IP5 PAGR1 CD34 SEC61A1 FCMR CANX ZBP1 MBNL1 RNASEH2B PACSIN1 RPL11 NEDD9 SUPT4H1 XPO6 TMEM147 TNFAIP8 BIRC6 SDF2L1 FKBP11 PLSCR1 LRRFIP1 HSPD1 TKT EFHD2 TMEM179B STAG1 BTF3 RPL22 HNRNPF DGAT1 ACOT7 MFSD12 CLEC2D RPS20 SOD2 BIN2 SLA2 HCLS1 CCDC34 SND1 SSR1 XBP1 SERPINA1 STX7 SEC61G LYN EEF1D ATP5MC1 SMARCA4 VPS28 HNRNPU GRB2 CORO1B COPE PSMD8 RPL27A HDAC2 TMED3 ANAPC11 CHD2 DOCK2 ARPC4 IZUMO4 SSNA1 PSMA2 SRSF7 CPNE8 NEDD8 DNPH1 MT-ND2 NDUFB11 TMEM97 LCP1 NDUFS7 CRELD2 SEC11A PSIP1 TRMT112 MPC1 NXF1 IRF8 PPP1R12A PYGL HMGB1 SELENOW PCNA RPL13A PTGES3 MRPL52 CRIP1 SRRM2 ATP6V0C RPA3 CD40 SSR3 HNRNPA0 SUB1 LAMP3 ATP5F1A ATM RPSA CAPZB ITGAM LTF BSG CEBPB STT3A MKI67 GUSB UBL5 BBLN NAAA SEMA4A SF3B1 MEF2C EML4 DNMT1 NT5C VPREB3 MXD1 RCC2 LMAN1 OAZ1 ATP5MG YBX1 RPL23A U2AF1 RPL37 SEPTIN5 PRKCB SERP1 RPL7A SPN EDA UHRF1 FSCN1 CD96 LGALS9 IRF2 RIPOR2 PGLS PFDN5 LRPAP1 KMT2C HNRNPA3 PLD3 PHB1 RPS8 SLC25A39 CCDC50 TNFRSF21 GLRX5 RASGRP2 FAU NPTN PPP1CA ITPR2 KLC3 STMN1 ATRX RPS19 SFTPB ARL2 RASA3 PDIA6 CD3D PRDX1 RPL14 TRA2B STK38 SAT1 HSP90AB1 MYH9 LMO2 RPL35 AFF3 MYCBP2 ADGRG1 PLIN3 SSH2 EHD4 PSMD4 PLP2 REL RPS16 RPS11 HNRNPD PDIA3 ERP29 RNASEH2C CLSPN PRPF31 FOXP1 SCML4 SLC25A6 GLIPR2 COTL1 TPST1 LAT PADI4 TXN LDLRAD4 MT-ND4L LAMTOR4 MT-ATP8 GPX1 CD52 FLI1 RPL12 ZNF831 POLR2L TK1 RPS27A TNRC6B SRP19 SMPDL3A MRPL28 MT-ATP6 RPL15 GSTP1 NME2 PAX5 MSN ZBTB20 NDUFS6 PARK7 ELAVL1 COXFA4 SNX29 RPS14 CTSW TMEM131 PNRC1 PLCB1 CHD7 RNASET2 NUDC IMPA2 AICDA ARPP21 ATP5F1E PTPN1 RNF167 SRGN LAIR1 PSMB6 CLIC1 UBC RPL30 NOTCH2 TLN1 FTL EIF3L TRAM1 DENND5A TCF3 TMEM92 EIF3K BUB3 CD3E NDE1 UPP1 CD27 DYNLL1 BRI3 SNRPE TMEM238 SERBP1 BTG1 CD4 ZFP36 UBE2H AIF1 TEX9 SRSF10 HUWE1 ATP5F1D GAS7 HK3 EZH2 PTPN6 DOCK10 VAV3 UNC13C ATP6V1G1 ELOB RRM2 JUND HSPE1 LGALS3 ZCCHC7 MMP9 CFD ALYREF PDIA4 BCAP31 ARHGAP24 TPI1 CD63 PPIF VSIR JMJD1C PTPRC RPS21 DUSP2 CXCR4 HNRNPA2B1 CALR AKAP13 NDUFA2 CD81 RPL23 SPI1 SYNGR2 SELENOF UNC119 DNAJC3 PLCL2 DCPS LSM6 SNN TMEM86A SNX3 TIFAB NDUFB10 HSPA5 SPCS1 NOP10 ARPC5 GYG1 ARPC3 S100A9 ATP5MF LAMP1 CD86 B2M GAB1 MNDA ANXA6 MYBPHL SSR2 TPM4 EMP3 ASPH SLC25A3 RUNX2 ACTR3 NDUFA7 DUSP1 HNRNPA1 CCDC88A CYRIA PXDNL EEF2 RNASEK MYDGF MCUB PSME2 LDHA ITGA4 PHACTR2 PSMA1 YWHAQ SLC66A3 ADAMTSL3 SORBS3 OSTC TUBB TOP1 EZR RPL22L1 ANKRD44 MYD88 MRPL18 ETV6 S100A11 YWHAH SPIB MAML2 EXOC4 RNF130 ATP5MC2 BTBD9 RHOG FUCA1 RPS3 SLC15A4 TALDO1 SELPLG LMAN2 RPL38 H1-2 UFC1 SUMO1 HSP90AA1 TECR SLC29A3 ILF2 LSM5 EIF4EBP1 RASSF9 MT-ND4 CTSH SNRPF JUNB PCBP2 RPL8 TENT5C SKAP1 NACA PPIB GLRX IL18 ASF1B ORC6 SRSF3 ISOC2 ARL5C SNRPC KHDRBS1 GPR155 CD48 SELENOH DDX39A KLF6 DAPL1 BCAS4 NDUFC2 S100A8 ICAM3 CTSD CD47 RGS19 MSI2 HM13 NCF2 DEK FAS RAMP1 ATP5IF1 RPL6 RPL36AL JAML STAT4 RNH1 SOD1 SET SLC35B1 GNAS CCT6A RPL36 EIF4A1 SRSF9 MTPN FLNA RPS6 HNRNPM GNG2 NPC2 EWSR1 SRRM1 RPL32 LCN2 GRINA FOS UNC93B1 RPN1 IQGAP1 LITAF RPS27L MMP8 AIFM2 DNTT NDUFB5 ATP5MK LTC4S BLNK ANP32B CDKN2D GLRX3 BST2 EIF1 CEBPE AURKAIP1 TOMM6 IMPDH2 BTG2 RPS26 BANF1 PGLYRP1 ATP5ME ZFAND3 PREX1 CTSS FGR MT-ND1 CLTA TUFM RNF187 ZFP36L1 ZYX NKG7 PPIH ANKRD12 FKBP1A LY6E NDUFB7 RAG1 HSPB1 KDELR2 RPS10 ANP32A DHFR PRDX6 CEBPD HOPX RPS28 WDR83OS PCLAF RPL24 CD37 TSPO VIM SINHCAF PTMS CENPC RBX1 FOXN3 SMCO4 RPS7 HERPUD1 UBE2I SLC4A7 NAP1L1 ITGAD RPS25 BANK1 ZFP36L2 SNRPD1 PDE4D TBL1XR1 BCL11A TPM3 ANP32E JTB FCHSD2 DUT TDRD3 SEC61B RAP1A GZMK ETS1 MSRA DDOST CD70 FCGRT MPC2 CSRP1 FZD2 G0S2 ARF4 PSMA7 MZB1 GAPT LAPTM5 GYPC ZEB2 RPS24 FTH1 ATG3 PGD REEP5 CD83 CD5 GALK1 NDUFS8 HCST CD247 DNAJB1 RABGAP1L CD99 NUTF2 MAP1LC3A TYMS TMEM109 WDFY4 RBMX LGALS1 JCHAIN PSENEN FNBP1 KARS1 ANXA2 NSA2 GAPDH SPATS2 IFNGR2 SPCS2 SMC4 MX1 SFPQ GPSM3 S100A4 PHPT1 ARGLU1 PRDX5 UBE2S TLE5 EPDR1 ADAM9 KIAA0513 GNB2 CD7 EBF1 HSPA8 GRN TNFRSF17 RALY ARPC2 GNLY RPL34 LY86 ATP6V1F NHP2 MCM7 SLC25A5 ARL6IP1 RPL35A NDUFB8 EDF1 UBE2C ERH TCF4 DOCK11 PTBP3 MAPKAPK2 CALM1 CNN2 RPL29 RFLNB CALM3 LYZ ANXA1 IKZF3 ULK4 RPS27 ABRACL ACTN1 MND1 NDUFA11 CD19 MANF NUCKS1 MMD TMEM258 CCT7 MZT2B PLAC8 CCNI NCF4 CAMK4 TNFSF13 DBI TRAPPC1 MRPS26 HNRNPDL UBA52 ICAM2 MRPL36 YWHAZ CD79A TOX ARID5B SSBP2 RPL9 SSR4 CTSB FCER1G PA2G4 RRBP1 PPP3CA MMP11 HINT1 TOP2B CHD9 CD53 TMSB4X IER2 SFT2D1 NFKBIA RPL21 SELENOM RTF2 RPL17 RPS3A RPS23 LST1 ITGB1 RUNX1 KLF2 CCNL1 RTN3 ANXA11 TMED10 SOX4 UBB
Column: jvi.00181-25-s0005.xlsx-Table_S5_cluster_DE-gene

Paper: PMC11998538
